Paper: PMC9986671 (part 43 of 57)
Source: Rummagene, which extracts columns of genes from supplementary tables. Genes are given as human symbols even where the study used another organism, and not in the table's order.

Column: 41598_2023_30892_MOESM3_ESM.xlsx-GSE48350-Unnamed_589
Caption: infection (Fig. 1a and Supplementary 1). Pathway Analysis of upregulated genes showed AGE-RAGE and p5**3**  Supplementary Information 3
Genes (19): ABCA1 AMN1 BYSL COQ6 IMMP1L KLF3 PAPOLA PCBP2 POLR2D POLR3F PPP1R12A PTS RANGAP1 RBL2 RYR2 SACK1H SUMO3 TSLIG3C UBB

Column: 41598_2023_30892_MOESM3_ESM.xlsx-GSE48350-Unnamed_590
Caption: infection (Fig. 1a and Supplementary 1). Pathway Analysis of upregulated genes showed AGE-RAGE and p5**3**  Supplementary Information 3
Genes (21): ARF3 CASKIN2 CHP1 COQ4 CTC1 CUL4A DRG2 DSE EMC3 EMG1 HIVEP1 KISS1R KLHDC4 MRPS9 RAB28 RAD23A TENM2 TRAPPC6A TSLIG3B TTLL5 YDJC

Column: 41598_2023_30892_MOESM3_ESM.xlsx-GSE48350-Unnamed_591
Caption: infection (Fig. 1a and Supplementary 1). Pathway Analysis of upregulated genes showed AGE-RAGE and p5**3**  Supplementary Information 3
Genes (21): ABCA3 ADSS2 COPE CPSF7 CSDE1 EMC4 GFM2 LRSAM1 ME2 OTX1 PSMC4 RAD23B RAD50 RBL1 REXO4 SLC39A3 TASP1 TBL1X TSLIG3A TSPAN5 VEZT

Column: 41598_2023_30892_MOESM3_ESM.xlsx-GSE48350-Unnamed_592
Caption: infection (Fig. 1a and Supplementary 1). Pathway Analysis of upregulated genes showed AGE-RAGE and p5**3**  Supplementary Information 3
Genes (20): CPSF6 DGCR2 EMC8 ENO1 GOPC HEXA KDM5B KLHDC3 MEN1 METTL6 MRPL27 MYH10 POLR3A SLC25A16 SNX9 STK40 TMEM9 TSN ZFAND2A ZNF740

Column: 41598_2023_30892_MOESM3_ESM.xlsx-GSE48350-Unnamed_593
Caption: infection (Fig. 1a and Supplementary 1). Pathway Analysis of upregulated genes showed AGE-RAGE and p5**3**  Supplementary Information 3
Genes (21): ANKMY1 ARNT CBX5 CS CSE1L EMC6 FRAS1 GLE1 HAGH IGHMBP2 KLHDC4 MRPL39 N4BP2 PDZD7 PPP1R12B PTP4A2 RABEPK SLC35A2 SLC35B1 TLE4 ZCCHC14

Column: 41598_2023_30892_MOESM3_ESM.xlsx-GSE48350-Unnamed_594
Caption: infection (Fig. 1a and Supplementary 1). Pathway Analysis of upregulated genes showed AGE-RAGE and p5**3**  Supplementary Information 3
Genes (19): CBX3 CISD2 CPSF7 EMC7 KIF13A MAP4K4 MNT MRPL30 N4BP1 PIGZ RAD23B RNF115 RNF44 SLC35A1 SMAD2 SNAPC5 STOML2 TRAF7 VAPA

Column: 41598_2023_30892_MOESM3_ESM.xlsx-GSE48350-Unnamed_595
Caption: infection (Fig. 1a and Supplementary 1). Pathway Analysis of upregulated genes showed AGE-RAGE and p5**3**  Supplementary Information 3
Genes (21): CPSF3 DNAJC2 EEA1 EMC8 GPR176 KDM3A KLHDC3 MAP2K1 PGRMC2 POLR3C PPIL1 PPP2R2A PRIMPOL PSMG4 RANBP6 RHBDD1 SIX5 SLC25A17 SNX5 TMED4 TSEN2

Column: 41598_2023_30892_MOESM3_ESM.xlsx-GSE48350-Unnamed_596
Caption: infection (Fig. 1a and Supplementary 1). Pathway Analysis of upregulated genes showed AGE-RAGE and p5**3**  Supplementary Information 3
Genes (21): ATF6B CBX5 CRLS1 DALRD3 FKBPL FKRP H1-2 KBTBD6 LRP6 MAP4K1 MYC NFYA PIK3C3 PIM2 POLR3D PSMG1 RPS14 SAMM50 SURF4 TUBA1C UQCC1

Column: 41598_2023_30892_MOESM3_ESM.xlsx-GSE48350-Unnamed_597
Caption: infection (Fig. 1a and Supplementary 1). Pathway Analysis of upregulated genes showed AGE-RAGE and p5**3**  Supplementary Information 3
Genes (20): AP2M1 ARFIP2 ASXL2 BDP1 CDK20 COQ4 COQ7 CPSF3 EZH1 H2AX IDH3G NRXN2 POLR1A PRPF31 SLC25A28 TMED9 TUBA1B USP5 XPO7 XRCC3

Column: 41598_2023_30892_MOESM3_ESM.xlsx-GSE48350-Unnamed_598
Caption: infection (Fig. 1a and Supplementary 1). Pathway Analysis of upregulated genes showed AGE-RAGE and p5**3**  Supplementary Information 3
Genes (20): ARF4 CDC37L1 DENR DIAPH3 EDN1 EIF2S3 KPNA1 KRR1 NONO PDXP POLR1B RAB3GAP1 RALGAPA1 RBL2 RNFT2 RTTN SCAND1 SH3BGRL2 SNW1 VPS41

Column: 41598_2023_30892_MOESM3_ESM.xlsx-GSE48350-Unnamed_599
Caption: infection (Fig. 1a and Supplementary 1). Pathway Analysis of upregulated genes showed AGE-RAGE and p5**3**  Supplementary Information 3
Genes (21): ANAPC7 BCAP31 CEP162 CHMP2A DDX19A DIAPH3 DNAJC14 DYRK1A FBXL19 IKBIP ITPRIP KAT7 KATNB1 KBTBD6 LRSAM1 MAPK9 MECR PRMT8 RPL37A WNK1 ZNF623

Column: 41598_2023_30892_MOESM3_ESM.xlsx-GSE48350-Unnamed_600
Caption: infection (Fig. 1a and Supplementary 1). Pathway Analysis of upregulated genes showed AGE-RAGE and p5**3**  Supplementary Information 3
Genes (19): ACER3 AP3B2 BRWD3 CHMP2A DFFA ESF1 FBXL18 FOXK2 HSPA2 IQCK KDM1A NBR1 NHLRC3 POLR1C SRRM2 TAP1 UGP2 YIPF3 ZNF622

Column: 41598_2023_30892_MOESM3_ESM.xlsx-GSE48350-Unnamed_601
Caption: infection (Fig. 1a and Supplementary 1). Pathway Analysis of upregulated genes showed AGE-RAGE and p5**3**  Supplementary Information 3
Genes (18): ALDH4A1 CMIP COG8 COPE COQ7 ERICH1 GTF2F1 HEXA ID3 IL17RA LRP8 MCM4 PIH1D1 RPRD2 SNRNP48 TRAPPC6A ZFP69B ZNF621

Column: 41598_2023_30892_MOESM3_ESM.xlsx-GSE48350-Unnamed_602
Caption: infection (Fig. 1a and Supplementary 1). Pathway Analysis of upregulated genes showed AGE-RAGE and p5**3**  Supplementary Information 3
Genes (18): AZIN1 CCNG1 CHCHD2 CNNM2 COPG1 DDAH2 GFER INTS14 KDM5A LEMD3 METTL1 MRPL36 POLR1E RCOR3 RHEBL1 RIPK2 SAP30L SLC25A27

Column: 41598_2023_30892_MOESM3_ESM.xlsx-GSE48350-Unnamed_603
Caption: infection (Fig. 1a and Supplementary 1). Pathway Analysis of upregulated genes showed AGE-RAGE and p5**3**  Supplementary Information 3
Genes (20): ACTL6A ADRB3 APP ASXL1 ATP5MC1 CPT1C ESYT2 FAM120A FOXJ3 H2AC12 INTS8 MRPL42 NFKBIA NUP42 PRP4K RNF126 RNF40 SLC25A29 SNRPA1 TRAPPC6B

Column: 41598_2023_30892_MOESM3_ESM.xlsx-GSE48350-Unnamed_604
Caption: infection (Fig. 1a and Supplementary 1). Pathway Analysis of upregulated genes showed AGE-RAGE and p5**3**  Supplementary Information 3
Genes (19): GNA12 HIC1 MAPK8IP3 MPHOSPH8 NME7 RAB10 RBM3 RBX1 RCOR1 ROM1 SFT2D2 SHISA5 SLC25A28 SLC25A38 SNAPC5 TARDBP TCERG1 TERF2IP TUBA1C

Column: 41598_2023_30892_MOESM3_ESM.xlsx-GSE48350-Unnamed_605
Caption: infection (Fig. 1a and Supplementary 1). Pathway Analysis of upregulated genes showed AGE-RAGE and p5**3**  Supplementary Information 3
Genes (21): DIAPH3 DNAAF6 FRMD8 GTF2A1 HAGH KATNA1 MAD2L1 MATK MATN1 MORF4L1 NDUFA13 NTMT1 PANK3 POR PPP2R5E SIRT5 SLC25A32 SNRNP40 TUBA1B TYW1 WASL

Column: 41598_2023_30892_MOESM3_ESM.xlsx-GSE48350-Unnamed_606
Caption: infection (Fig. 1a and Supplementary 1). Pathway Analysis of upregulated genes showed AGE-RAGE and p5**3**  Supplementary Information 3
Genes (20): ATP1B1 BCCIP CHMP2A CISD2 EIF4A3 ILF3 KDM4A LARP1B MAPRE3 MRPL40 NHLRC2 NUFIP1 RAB14 RBKS SNAPC4 TMC8 TOPBP1 ZNF622 ZNF839 ZWILCH

Column: 41598_2023_30892_MOESM3_ESM.xlsx-GSE48350-Unnamed_607
Caption: infection (Fig. 1a and Supplementary 1). Pathway Analysis of upregulated genes showed AGE-RAGE and p5**3**  Supplementary Information 3
Genes (20): CNNM2 COLGALT1 CYP46A1 DFFA DYNLRB1 EMP2 FLAD1 KDM4B KIF1B MAPT POLR3D RALGAPB RBM14-RBM4 RBM6 RNF121 SPPL2A TUG1 VAC14 ZDHHC6 ZW10

Column: 41598_2023_30892_MOESM3_ESM.xlsx-GSE48350-Unnamed_608
Caption: infection (Fig. 1a and Supplementary 1). Pathway Analysis of upregulated genes showed AGE-RAGE and p5**3**  Supplementary Information 3
Genes (21): ARIH1 BRWD1 CCDC157 CNNM3 DOLPP1 JPT1 KDM6A LRRC58 MAPK1IP1L MORF4L2 NSUN2 POLDIP3 RPL36A SGK1 SUCLG1 TATDN1 TMC7 TMEM131 TXNDC15 UBAP2L VPS26B

Column: 41598_2023_30892_MOESM3_ESM.xlsx-GSE48350-Unnamed_609
Caption: infection (Fig. 1a and Supplementary 1). Pathway Analysis of upregulated genes showed AGE-RAGE and p5**3**  Supplementary Information 3
Genes (20): AAMP ARL3 DNAJA3 ELOVL6 EME2 IQCK KAT7 LRP10 MAPK1IP1L MRM1 NDEL1 RELL1 RPGRIP1L SIRT1 STAMBP TDRKH TLN1 TLR4 TOB2 ZDHHC3

Column: 41598_2023_30892_MOESM3_ESM.xlsx-GSE48350-Unnamed_610
Caption: infection (Fig. 1a and Supplementary 1). Pathway Analysis of upregulated genes showed AGE-RAGE and p5**3**  Supplementary Information 3
Genes (20): ARHGDIA ARL1 ATP6V0D1 C5AR1 COPE CRACR2A DYNLL1 GLOD4 H2AZ2 MSTO1 NCOA2 ODAD3 RAB7A SEPHS2 SLC25A25 SNRPC TOB1 TRAPPC6B UBE2L3 UTP25

Column: 41598_2023_30892_MOESM3_ESM.xlsx-GSE48350-Unnamed_611
Caption: infection (Fig. 1a and Supplementary 1). Pathway Analysis of upregulated genes showed AGE-RAGE and p5**3**  Supplementary Information 3
Genes (21): ASXL2 C1QA CCNB1 CCSAP CSF2RB CTU2 DNAJB9 FPGS KDM5A KRCC1 MMAB PDK2 PFDN2 PGAP2 PNPO PSMA5 STXBP3 TRAPPC6A TTPAL TXNDC17 U2AF1L4

Column: 41598_2023_30892_MOESM3_ESM.xlsx-GSE48350-Unnamed_612
Caption: infection (Fig. 1a and Supplementary 1). Pathway Analysis of upregulated genes showed AGE-RAGE and p5**3**  Supplementary Information 3
Genes (20): AMER3 ARAF BAIAP2 CABP1 CPT1A IPPK KDM5C MBLAC2 NCOA7 NR2C2AP OGFOD1 POFUT3 POLR2I RBKS RFT1 STK38 TFPT TMEM37 TRAPPC12 VPS41

Column: 41598_2023_30892_MOESM3_ESM.xlsx-GSE48350-Unnamed_613
Caption: infection (Fig. 1a and Supplementary 1). Pathway Analysis of upregulated genes showed AGE-RAGE and p5**3**  Supplementary Information 3
Genes (21): ADIPOR1 ATP6V0E1 CD47 CHORDC1 CSTF3 CYC1 DCAF11 ELAVL1 FKBP2 MRPL51 MZT2A NIFK PA2G4 PFDN1 RBFA SLC25A38 STOML2 TMEM38A TMEM97 TNRC6A ZNF664

Column: 41598_2023_30892_MOESM3_ESM.xlsx-GSE48350-Unnamed_614
Caption: infection (Fig. 1a and Supplementary 1). Pathway Analysis of upregulated genes showed AGE-RAGE and p5**3**  Supplementary Information 3
Genes (20): AZI2 B3GAT3 CCDC137 DCAF13 ENY2 EXOSC7 KIAA0513 MTTP NSDHL PFDN2 PSMA4 RBM4 SLC25A37 SLC35H1 STK4 STOML1 TIA1 TMEM33 VEZT ZNF721

Column: 41598_2023_30892_MOESM3_ESM.xlsx-GSE48350-Unnamed_615
Caption: infection (Fig. 1a and Supplementary 1). Pathway Analysis of upregulated genes showed AGE-RAGE and p5**3**  Supplementary Information 3
Genes (21): BROX CCNL2 CSF2RA ECD EXOSC6 FYRD1 H2AC6 HNRNPLL ISCA2 JPT1 MYPOP PPIL1 PRORP PSMA1 PSMD4 PURA RAB5C RBKS SLC25A32 SPRED1 TUT1

Column: 41598_2023_30892_MOESM3_ESM.xlsx-GSE48350-Unnamed_616
Caption: infection (Fig. 1a and Supplementary 1). Pathway Analysis of upregulated genes showed AGE-RAGE and p5**3**  Supplementary Information 3
Genes (20): ANKRD11 CDC42EP4 CMC2 FAM168A FIBP GABRD KLHL21 KRABD5 LIAS MPRIP PIGL PPP2R5E RPL35A SCAND1 SRD5A1 SSBP1 SZT2 TCERG1 VIPAS39 ZFP36L2

Column: 41598_2023_30892_MOESM3_ESM.xlsx-GSE48350-Unnamed_617
Caption: infection (Fig. 1a and Supplementary 1). Pathway Analysis of upregulated genes showed AGE-RAGE and p5**3**  Supplementary Information 3
Genes (21): ALG14 CASKIN2 CCNL1 CPEB1 EXOSC3 FBXL13 GFPT1 HSD11B1L KLHL22 LHFPL4 LPIN1 MIEF1 MYL12A P4HB PANK2 PDXP PELI1 RPS6KC1 SIX5 TMEM8B UBR4

Column: 41598_2023_30892_MOESM3_ESM.xlsx-GSE48350-Unnamed_618
Caption: infection (Fig. 1a and Supplementary 1). Pathway Analysis of upregulated genes showed AGE-RAGE and p5**3**  Supplementary Information 3
Genes (21): ACAD10 ACSL3 ANKHD1 ATP1A1 B3GALT6 GPATCH2L KDM6A LEPROTL1 LIG4 MIB1 MRPL57 PANK3 PAXBP1 PPP5C RAD50 SLC25A33 SMAD2 STARD9 STAU2 STRIP1 XPO7

Column: 41598_2023_30892_MOESM3_ESM.xlsx-GSE48350-Unnamed_619
Caption: infection (Fig. 1a and Supplementary 1). Pathway Analysis of upregulated genes showed AGE-RAGE and p5**3**  Supplementary Information 3
Genes (21): ABCE1 ASAH2B BAG6 DPY19L1 EEF2 FYRD1 GCLC H1-2 HTT MPST MRPS18C PET117 POLR3D PPP2R2A RFX2 SAP30L SCAF11 SCFD1 SLC25A36 SORBS1 TUG1

Column: 41598_2023_30892_MOESM3_ESM.xlsx-GSE48350-Unnamed_620
Caption: infection (Fig. 1a and Supplementary 1). Pathway Analysis of upregulated genes showed AGE-RAGE and p5**3**  Supplementary Information 3
Genes (19): APPBP2 DNAJA3 DPY19L4 FAM120A GPR180 H2AZ2 MIF MRPL55 ORC5 PDCD10 PDCD2L RRAGC SLC25A35 SMAD3 STK25 STYXL1 TJP1 TRPC4AP ZFYVE21

Column: 41598_2023_30892_MOESM3_ESM.xlsx-GSE48350-Unnamed_621
Caption: infection (Fig. 1a and Supplementary 1). Pathway Analysis of upregulated genes showed AGE-RAGE and p5**3**  Supplementary Information 3
Genes (20): ATP6V0A1 CBX2 CDK10 CDK5R2 DHX57 ESF1 GGA2 MAD2L1 MICALL2 NFU1 PPP2R3C RBL2 RRAGB RSBN1 SCAMP3 SLC66A2 THAP2 TPR TUBGCP4 TYW1

Column: 41598_2023_30892_MOESM3_ESM.xlsx-GSE48350-Unnamed_622
Caption: infection (Fig. 1a and Supplementary 1). Pathway Analysis of upregulated genes showed AGE-RAGE and p5**3**  Supplementary Information 3
Genes (19): CDK13 CDK5R1 DRG2 DVL2 FAABTP MAPK6 OGFOD1 PDE12 PRPF4 PSMB3 RPS14 SCAMP2 SCARB2 SLC66A1 STAT6 TBCC THAP6 TRAPPC6A ZRANB3

Column: 41598_2023_30892_MOESM3_ESM.xlsx-GSE48350-Unnamed_623
Caption: infection (Fig. 1a and Supplementary 1). Pathway Analysis of upregulated genes showed AGE-RAGE and p5**3**  Supplementary Information 3
Genes (20): CCNL2 CDC50A CEPT1 GALNT13 GUF1 HES4 POLR3H PRKAR1A PRPF6 RBL1 RPS6KA3 SAFB2 TAB3 TBCB THAP7 TMEM68 VSIG10L WWC2 ZNF652 ZRANB2

Column: 41598_2023_30892_MOESM3_ESM.xlsx-GSE48350-Unnamed_624
Caption: infection (Fig. 1a and Supplementary 1). Pathway Analysis of upregulated genes showed AGE-RAGE and p5**3**  Supplementary Information 3
Genes (18): AKIRIN1 CYCS GALNT18 HGS JADE2 KRABD5 MEF2D NR4A2 PITHD1 POLR3K POMT2 PPP2R1B RABAC1 SETDB2 SIK3 TMEM186 TRNP1 UQCRC2

Column: 41598_2023_30892_MOESM3_ESM.xlsx-GSE48350-Unnamed_625
Caption: infection (Fig. 1a and Supplementary 1). Pathway Analysis of upregulated genes showed AGE-RAGE and p5**3**  Supplementary Information 3
Genes (20): ACAD10 ARHGAP30 CCND2 CHMP4B EFCAB11 GALNT10 ITGB1BP1 LETMD1 METAP1 MMADHC NKTR PGAP2 PGAP3 PPP2R1A RNF157 SMU1 TAB2 TRAPPC9 TRMT10C TTLL11

Column: 41598_2023_30892_MOESM3_ESM.xlsx-GSE48350-Unnamed_626
Caption: infection (Fig. 1a and Supplementary 1). Pathway Analysis of upregulated genes showed AGE-RAGE and p5**3**  Supplementary Information 3
Genes (17): ARHGAP35 ATP6V0D1 BTBD9 CAPN2 CHMP4A EHMT1 EPHB3 GHITM KAT7 LSM14B RFXAP RPS27 SAMD4B SPG11 TMEM9 TRMT61B USP9X

Column: 41598_2023_30892_MOESM3_ESM.xlsx-GSE48350-Unnamed_627
Caption: infection (Fig. 1a and Supplementary 1). Pathway Analysis of upregulated genes showed AGE-RAGE and p5**3**  Supplementary Information 3
Genes (20): BTRC CASS4 COPS7A CUTA EID2B GCAT GOPC H2BC5 HAGH LSM14A METAP2 OSTF1 PSMD9 RIOK1 RPS29 STAT1 SUPT4H1 SYNJ1 TMEM144 ZFYVE1

Column: 41598_2023_30892_MOESM3_ESM.xlsx-GSE48350-Unnamed_628
Caption: infection (Fig. 1a and Supplementary 1). Pathway Analysis of upregulated genes showed AGE-RAGE and p5**3**  Supplementary Information 3
Genes (20): ABCB8 ARID2 CCSER2 CDK5 CEMP1 CHCHD3 CHD9 DMAC2 MDH2 NMUR1 PPP1R12A PSMD7 PSMD8 RTF1 SLFN5 TCERG1 THAP4 TMEM185B TUT7 ZBTB24

Column: 41598_2023_30892_MOESM3_ESM.xlsx-GSE48350-Unnamed_629
Caption: infection (Fig. 1a and Supplementary 1). Pathway Analysis of upregulated genes showed AGE-RAGE and p5**3**  Supplementary Information 3
Genes (19): BAHCC1 BEX2 COPA ISCA1 MTMR4 NRCAM OSGEP PIP4P1 PSIP1 RAD23A RHEB RNPS1 SAMD10 SLC2A13 SRRM2 TSEN15 UBE2D1 UTP3 ZFYVE28

Column: 41598_2023_30892_MOESM3_ESM.xlsx-GSE48350-Unnamed_630
Caption: infection (Fig. 1a and Supplementary 1). Pathway Analysis of upregulated genes showed AGE-RAGE and p5**3**  Supplementary Information 3
Genes (19): CD320 COPS8 DOCK8 EIF4ENIF1 FN3KRP GCDH HMGB3 KDM3A LMO1 OAZ1 PDHX PSMD7 RAD23B RPS19BP1 SLC30A1 STARD3 STAT3 UBE2J1 UQCC5

Column: 41598_2023_30892_MOESM3_ESM.xlsx-GSE48350-Unnamed_631
Caption: infection (Fig. 1a and Supplementary 1). Pathway Analysis of upregulated genes showed AGE-RAGE and p5**3**  Supplementary Information 3
Genes (20): AHCTF1 BYSL CISD1 COG8 DSCAM GABARAPL2 GSTCD HSPH1 KLHL42 MTR MYL12A NT5C3A OSGEP PDE3B PSMD3 RAB5A SNX3 STK11 TM2D2 TMEM175

Column: 41598_2023_30892_MOESM3_ESM.xlsx-GSE48350-Unnamed_632
Caption: infection (Fig. 1a and Supplementary 1). Pathway Analysis of upregulated genes showed AGE-RAGE and p5**3**  Supplementary Information 3
Genes (20): APH1A BCL2L2 C2CD5 CSNK2A1 EMG1 FBRSL1 GRPEL1 HNRNPUL1 KCTD5 LYRM4 POLDIP3 PPP1R12B PTDSS1 PWP1 SAMD10 TANGO6 TMEM177 USP39 YWHAQ ZNF706

Column: 41598_2023_30892_MOESM3_ESM.xlsx-GSE48350-Unnamed_633
Caption: infection (Fig. 1a and Supplementary 1). Pathway Analysis of upregulated genes showed AGE-RAGE and p5**3**  Supplementary Information 3
Genes (20): AFG2B CADM2 CALCOCO1 CCNE1 CCNT1 ESCO1 GABARAPL1 HDHD2 NPTN NUAK2 PACRGL PDXP RNF169 RPS14 SEC22C SLC25A45 SLC2A6 SLC44A1 ZMAT2 ZNF706

Column: 41598_2023_30892_MOESM3_ESM.xlsx-GSE48350-Unnamed_634
Caption: infection (Fig. 1a and Supplementary 1). Pathway Analysis of upregulated genes showed AGE-RAGE and p5**3**  Supplementary Information 3
Genes (20): AFG2B CFAP43 CITED2 COG5 DHX36 DNTTIP1 GEMIN7 GTF3C1 KLHDC4 KPNA1 MCM7 MYCN NRXN2 PRKAR1B SCFD2 SLCO4A1 TMA7 UBAP2L YBX3 ZBTB24

Column: 41598_2023_30892_MOESM3_ESM.xlsx-GSE48350-Unnamed_635
Caption: infection (Fig. 1a and Supplementary 1). Pathway Analysis of upregulated genes showed AGE-RAGE and p5**3**  Supplementary Information 3
Genes (19): ARL6IP6 CA5A CPSF7 GFM2 LARS1 METTL1 MRPL28 NDUFB4 PCBP2 PSME3 RBM14 RTN3 SH3GLB1 TBL1XR1 TOB2 UBE2D2 VPS8 ZC3H3 ZNF594

Column: 41598_2023_30892_MOESM3_ESM.xlsx-GSE48350-Unnamed_636
Caption: infection (Fig. 1a and Supplementary 1). Pathway Analysis of upregulated genes showed AGE-RAGE and p5**3**  Supplementary Information 3
Genes (20): ARHGEF12 CSE1L EIF1 MAPK9 METTL3 PCBP2 PNPT1 PPM1D PSME3 RBM12 RPL10 RPL7L1 RSF1 SNAPC3 SRRM2 TBPL1 TRPM7 UBE2E3 VCP WDR4

Column: 41598_2023_30892_MOESM3_ESM.xlsx-GSE48350-Unnamed_637
Caption: infection (Fig. 1a and Supplementary 1). Pathway Analysis of upregulated genes showed AGE-RAGE and p5**3**  Supplementary Information 3
Genes (19): COG1 COG8 CS LIMD1 MCF2L MIER1 NUS1 PARD6A PPP6C PSMD14 RBM15 RHBDD2 SCG3 SNX5 TMEM160 UBE2D3 UGP2 ZBTB37 ZNF276

Column: 41598_2023_30892_MOESM3_ESM.xlsx-GSE48350-Unnamed_638
Caption: infection (Fig. 1a and Supplementary 1). Pathway Analysis of upregulated genes showed AGE-RAGE and p5**3**  Supplementary Information 3
Genes (20): ARHGEF25 COQ9 ERICH1 FCHO2 FLACC1 HSD11B1L INTS1 ITPRID2 METTL1 METTL14 RBM18 RELL2 RIMKLA SLC33A2 TSEN2 UBE2E1 XPO1 ZNF274 ZNF277 ZRANB2

Column: 41598_2023_30892_MOESM3_ESM.xlsx-GSE48350-Unnamed_639
Caption: infection (Fig. 1a and Supplementary 1). Pathway Analysis of upregulated genes showed AGE-RAGE and p5**3**  Supplementary Information 3
Genes (17): AP1G1 ARRDC2 CHMP2A EIF4ENIF1 EIF5 GNA11 HASPIN HPCA INTS5 N4BP2 PDE4A PEX2 PSEN2 SAP18 SYNRG YOD1 ZBTB34

Column: 41598_2023_30892_MOESM3_ESM.xlsx-GSE48350-Unnamed_640
Caption: infection (Fig. 1a and Supplementary 1). Pathway Analysis of upregulated genes showed AGE-RAGE and p5**3**  Supplementary Information 3
Genes (19): CABP1 COPE GPSM3 INTS7 METTL3 MRPL16 NDUFA8 RNF138 SAP30L SIN3A SLC16A6 SLC33A1 TDP1 TMED2 TMEM86A TOR1AIP2 TUBA4B UHMK1 UTP18

Column: 41598_2023_30892_MOESM3_ESM.xlsx-GSE48350-Unnamed_641
Caption: infection (Fig. 1a and Supplementary 1). Pathway Analysis of upregulated genes showed AGE-RAGE and p5**3**  Supplementary Information 3
Genes (20): DHX29 FAM120A H1-2 JMJD6 KDM5A KLHL12 MICAL2 MTMR9 MYNN NDUFA6 OPA3 PIGS PMPCA RNF130 SEC61B SEZ6L2 SLC35E3 TUBA4A YWHAZ ZNF839

Column: 41598_2023_30892_MOESM3_ESM.xlsx-GSE48350-Unnamed_642
Caption: infection (Fig. 1a and Supplementary 1). Pathway Analysis of upregulated genes showed AGE-RAGE and p5**3**  Supplementary Information 3
Genes (20): AFG3L2 ARF4 CCNA2 COPS7A COPS7B CPLX2 EIF2B1 FOXP1 GABPA GNA12 HSPBAP1 INTS7 INTS8 KDM5C KPNA3 MTHFD2L NDUFA5 PDE4D TOR1AIP1 TTC9C

Column: 41598_2023_30892_MOESM3_ESM.xlsx-GSE48350-Unnamed_643
Caption: infection (Fig. 1a and Supplementary 1). Pathway Analysis of upregulated genes showed AGE-RAGE and p5**3**  Supplementary Information 3
Genes (19): ABCB8 COA7 COPS7A CREBRF DHX29 H2AX MAK NDUFA3 PDE12 PDE6D PSENEN RCOR1 RTN4 SFPQ SH2D5 SIK3 SOWAHC TMEM121 TRMT6

Column: 41598_2023_30892_MOESM3_ESM.xlsx-GSE48350-Unnamed_644
Caption: infection (Fig. 1a and Supplementary 1). Pathway Analysis of upregulated genes showed AGE-RAGE and p5**3**  Supplementary Information 3
Genes (19): CC2D1B CCDC121 CDADC1 DBI DPP6 GORASP2 GRWD1 H2AZ2 HES4 MGA MRPL37 MTMR4 NPHP3 NPTXR RCOR3 SLC25A46 ZER1 ZNF575 ZNF830

Column: 41598_2023_30892_MOESM3_ESM.xlsx-GSE48350-Unnamed_645
Caption: infection (Fig. 1a and Supplementary 1). Pathway Analysis of upregulated genes showed AGE-RAGE and p5**3**  Supplementary Information 3
Genes (19): ARAP1 CAMTA1 CSTF3 EFNB3 GUF1 IMMT KDM4A KPNA1 LAMTOR5 MRPL12 PARP2 RABEPK RCOR1 SLC35F6 SQSTM1 TBC1D7 TMEM53 WASL ZFP91

Column: 41598_2023_30892_MOESM3_ESM.xlsx-GSE48350-Unnamed_646
Caption: infection (Fig. 1a and Supplementary 1). Pathway Analysis of upregulated genes showed AGE-RAGE and p5**3**  Supplementary Information 3
Genes (19): AGTPBP1 ANKRD39 ARV1 CCDC134 CETN2 FEN1 HRH3 HTATSF1 KCNAB2 KDM4B KPNB1 LETM2 MLF2 MRPL13 NAA35 RBL2 SNAPC5 SNRK VDAC2

Column: 41598_2023_30892_MOESM3_ESM.xlsx-GSE48350-Unnamed_647
Caption: infection (Fig. 1a and Supplementary 1). Pathway Analysis of upregulated genes showed AGE-RAGE and p5**3**  Supplementary Information 3
Genes (19): ANAPC7 DNA2 DYNC2LI1 ENTREP3 FAF1 FXR1 MAZ MRPL20 NAA38 NFX1 P4HB PLRG1 PQBP1 RBM3 SUV39H1 TMEM128 WTAP YEATS4 ZFHX3

Column: 41598_2023_30892_MOESM3_ESM.xlsx-GSE48350-Unnamed_648
Caption: infection (Fig. 1a and Supplementary 1). Pathway Analysis of upregulated genes showed AGE-RAGE and p5**3**  Supplementary Information 3
Genes (19): BAD CDH22 EEA1 HNRNPH1 HSPH1 IRS2 MFSD6 MVK PALLD PTPN4 RANGAP1 RAP1GAP REV3L SLC52A2 STRIP1 TELO2 TSLIG1 VPS33A VTI1A

Column: 41598_2023_30892_MOESM3_ESM.xlsx-GSE48350-Unnamed_649
Caption: infection (Fig. 1a and Supplementary 1). Pathway Analysis of upregulated genes showed AGE-RAGE and p5**3**  Supplementary Information 3
Genes (20): APPL1 ATP6V1H B3GAT3 B4GALT7 CHP1 CUTA HMGXB3 HNRNPH3 MLX PPP2R5E PTP4A1 RBM4B SCFD1 SMAP2 SPPL3 SSH1 TMEM25 UTP14A ZBTB37 ZNF268

Column: 41598_2023_30892_MOESM3_ESM.xlsx-GSE48350-Unnamed_650
Caption: infection (Fig. 1a and Supplementary 1). Pathway Analysis of upregulated genes showed AGE-RAGE and p5**3**  Supplementary Information 3
Genes (19): AIDA ATXN1 CAMK2B ELOVL5 EPB41L4B GCLC JPT1 MCTS1 NBN NCOA2 RRBP1 SLC61A1 SMAP1 SUDS3 TMEM185B TRAF7 UBALD1 WARS1 ZNHIT1

Column: 41598_2023_30892_MOESM3_ESM.xlsx-GSE48350-Unnamed_651
Caption: infection (Fig. 1a and Supplementary 1). Pathway Analysis of upregulated genes showed AGE-RAGE and p5**3**  Supplementary Information 3
Genes (20): ACTL6A BMP1 CDH26 CSTF1 CSTF3 CTC1 FMNL3 FTSJ1 HMGCR MPND PHLDA2 PTPN2 SMDT1 STOML1 TMA7 TOPBP1 VMA22 WARS1 XPO1 ZNF664

Column: 41598_2023_30892_MOESM3_ESM.xlsx-GSE48350-Unnamed_652
Caption: infection (Fig. 1a and Supplementary 1). Pathway Analysis of upregulated genes showed AGE-RAGE and p5**3**  Supplementary Information 3
Genes (20): AMIGO3 ANKRD49 ASIC2 BUD23 CCNI DCUN1D4 DNPEP EXOC6B KANSL3 LANCL2 MAPK1IP1L MRPL27 MRPL47 MRTO4 NCOA3 NNT RGS14 SLC38A2 SLC66A1 STARD3NL

Column: 41598_2023_30892_MOESM3_ESM.xlsx-GSE48350-Unnamed_653
Caption: infection (Fig. 1a and Supplementary 1). Pathway Analysis of upregulated genes showed AGE-RAGE and p5**3**  Supplementary Information 3
Genes (20): ACAD9 ANAPC5 ASIC1 BBIP1 CFAP20 FAM24B LEF1 MRPL28 NOL9 PLEKHB2 RBL2 RSPRY1 SIRT2 SOCS7 SSBP2 TAF4B TRMT2A VMA22 ZNF512 ZNF821

Column: 41598_2023_30892_MOESM3_ESM.xlsx-GSE48350-Unnamed_654
Caption: infection (Fig. 1a and Supplementary 1). Pathway Analysis of upregulated genes showed AGE-RAGE and p5**3**  Supplementary Information 3
Genes (19): ARGLU1 BBIP1 CLIP1 H2BC21 IQCK KPNB1 MAP4K1 MDH1B MMD MRPS2 MYPOP NSRP1 POMP SMAD2 SNF8 TAB2 TMEM41B TXN ZNF3

Column: 41598_2023_30892_MOESM3_ESM.xlsx-GSE48350-Unnamed_655
Caption: infection (Fig. 1a and Supplementary 1). Pathway Analysis of upregulated genes showed AGE-RAGE and p5**3**  Supplementary Information 3
Genes (19): ACBD6 ATP6V0A1 COMMD1 GCLM HTATSF1 IMMP1L LRRC58 MRPL21 PARP6 PPP2CA PSMA5 RAB1A RBM39 RTCA SNF8 SRD5A3 STIM1 TFPT TRAPPC6A

Column: 41598_2023_30892_MOESM3_ESM.xlsx-GSE48350-Unnamed_656
Caption: infection (Fig. 1a and Supplementary 1). Pathway Analysis of upregulated genes showed AGE-RAGE and p5**3**  Supplementary Information 3
Genes (19): AMN1 ATP6V0B EIF1 FAM168B FOXN2 HDAC5 LIAS LSM14A MRPL24 MRPS7 MRPS9 NUCLEOLIN PIGB RBL1 RNASEH2B RTCB TAF15 TBCD ZRANB3

Column: 41598_2023_30892_MOESM3_ESM.xlsx-GSE48350-Unnamed_657
Caption: infection (Fig. 1a and Supplementary 1). Pathway Analysis of upregulated genes showed AGE-RAGE and p5**3**  Supplementary Information 3
Genes (18): CAMLG CRELD2 EMC3 ERP29 FAM220A GNA11 GSK3B MAX MRPL21 MRPS5 NUFIP1 POU2F2 PSMA3 PTDSS1 QKI RASSF4 RFT1 TAF13

Column: 41598_2023_30892_MOESM3_ESM.xlsx-GSE48350-Unnamed_658
Caption: infection (Fig. 1a and Supplementary 1). Pathway Analysis of upregulated genes showed AGE-RAGE and p5**3**  Supplementary Information 3
Genes (19): ANKRD40 ARL3 CHORDC1 CHTF8 DNAJC18 EIF1 FAM135A GPBP1L1 GSK3A IMMP1L MRPL51 NT5DC3 STK25 STK40 SYNRG TAF11 TOP3A VAC14 WBP2

Column: 41598_2023_30892_MOESM3_ESM.xlsx-GSE48350-Unnamed_659
Caption: infection (Fig. 1a and Supplementary 1). Pathway Analysis of upregulated genes showed AGE-RAGE and p5**3**  Supplementary Information 3
Genes (19): ACVR2A DIAPH3 EMC7 MAZ MDM2 MRPL30 MRPS9 PDCD11 PPRC1 RABGAP1 SETDB2 SLC12A6 STOML1 TMEM9B TUT1 VPS4B WTAP YWHAB ZNF551

Column: 41598_2023_30892_MOESM3_ESM.xlsx-GSE48350-Unnamed_660
Caption: infection (Fig. 1a and Supplementary 1). Pathway Analysis of upregulated genes showed AGE-RAGE and p5**3**  Supplementary Information 3
Genes (18): AAK1 ARF4 ARVCF ATF6B ATP2A2 CSDE1 DLD GLO1 IRGQ MAN2B2 METTL9 NIPSNAP2 SCFD2 SPRY4 UBFD1 UCK1 WBP4 ZFP1

Column: 41598_2023_30892_MOESM3_ESM.xlsx-GSE48350-Unnamed_661
Caption: infection (Fig. 1a and Supplementary 1). Pathway Analysis of upregulated genes showed AGE-RAGE and p5**3**  Supplementary Information 3
Genes (18): ABLIM2 ACAT1 ARID3B BMPR1B DPH2 EIF6 EMC8 ESD FH FYRD1 HMGB1 IGHMBP2 INAFM1 LRSAM1 MNT NME1 RPS27 SCAF11

Column: 41598_2023_30892_MOESM3_ESM.xlsx-GSE48350-Unnamed_662
Caption: infection (Fig. 1a and Supplementary 1). Pathway Analysis of upregulated genes showed AGE-RAGE and p5**3**  Supplementary Information 3
Genes (17): AFF4 CEP43 CSTF1 DNAJB6 EMC9 FAM168A HTT LRP11 PGRMC1 PGRMC2 PIKFYVE PSMG3 RBM42 RPUSD4 SFMBT2 SOCS2 ZNF544

Column: 41598_2023_30892_MOESM3_ESM.xlsx-GSE48350-Unnamed_663
Caption: infection (Fig. 1a and Supplementary 1). Pathway Analysis of upregulated genes showed AGE-RAGE and p5**3**  Supplementary Information 3
Genes (17): AFF1 ANKRD28 ATP5MF-PTCD1 BCL2L11 BUD23 ENTPD6 LETM2 MIEF2 NVL PDE10A PUF60 QRICH1 RAD51D SCAND1 TMEM9B TUBGCP4 UGP2

Column: 41598_2023_30892_MOESM3_ESM.xlsx-GSE48350-Unnamed_664
Caption: infection (Fig. 1a and Supplementary 1). Pathway Analysis of upregulated genes showed AGE-RAGE and p5**3**  Supplementary Information 3
Genes (17): ARF4 CRIPT DNAJB5 DPH5 EEA1 ERICH1 GPHN NEURL3 NFX1 PMVK PZP RECQL5 RPS29 SLC31A1 THAP7 TSLIG3B ZNF655

Column: 41598_2023_30892_MOESM3_ESM.xlsx-GSE48350-Unnamed_665
Caption: infection (Fig. 1a and Supplementary 1). Pathway Analysis of upregulated genes showed AGE-RAGE and p5**3**  Supplementary Information 3
Genes (18): ALDH4A1 ALOX5AP ELAVL4 HNRNPH3 IKBKB NAA15 NFE2L2 NFYC PPP1R3E PPP1R9B PPP2R3C PSMB3 RAMAC RPAIN SCAP THEM4 VPS52 YIPF2

Column: 41598_2023_30892_MOESM3_ESM.xlsx-GSE48350-Unnamed_666
Caption: infection (Fig. 1a and Supplementary 1). Pathway Analysis of upregulated genes showed AGE-RAGE and p5**3**  Supplementary Information 3
Genes (19): AIDA ANO10 BCL7A CYBRD1 DET1 DNAJB9 ELAVL2 LEPROTL1 LMBR1 PER3 PIGT RAB11A RBM45 RGS10 SRD5A1 TRPM7 ULK1 YIPF3 ZNF512B

Column: 41598_2023_30892_MOESM3_ESM.xlsx-GSE48350-Unnamed_667
Caption: infection (Fig. 1a and Supplementary 1). Pathway Analysis of upregulated genes showed AGE-RAGE and p5**3**  Supplementary Information 3
Genes (18): ATP13A2 C2CD5 CCNG1 CRIPT HSP90AB1 LSM5 MAP4 MAPRE1 NAA30 NCDN NKRF PIGQ PREB SAP30L SLC33A2 SRD5A3 TAF3 WASF1

Column: 41598_2023_30892_MOESM3_ESM.xlsx-GSE48350-Unnamed_668
Caption: infection (Fig. 1a and Supplementary 1). Pathway Analysis of upregulated genes showed AGE-RAGE and p5**3**  Supplementary Information 3
Genes (18): DCAF11 EEF2 EFCAB13 ESYT2 HSDL1 HUWE1 KBTBD4 LSM4 MAPRE2 MEF2D MMADHC MRPL39 NOS1 NSUN4 RALGDS RGS12 RPL26L1 SRA1

Column: 41598_2023_30892_MOESM3_ESM.xlsx-GSE48350-Unnamed_669
Caption: infection (Fig. 1a and Supplementary 1). Pathway Analysis of upregulated genes showed AGE-RAGE and p5**3**  Supplementary Information 3
Genes (18): ARRB1 ATP6V0C CCND3 CNOT4 DCAF8 EFCAB7 ELOVL5 FOXN2 GLRX3 KBTBD6 PGAP3 PMS1 POLR2K RSF1 STX1A TRAP1 UBE2G1 USP47

Column: 41598_2023_30892_MOESM3_ESM.xlsx-GSE48350-Unnamed_670
Caption: infection (Fig. 1a and Supplementary 1). Pathway Analysis of upregulated genes showed AGE-RAGE and p5**3**  Supplementary Information 3
Genes (18): ABCC4 CCDC157 CCNG1 DCAF7 GHITM GLRX5 GSTA4 MRPL33 MRPL49 NADK2 NUS1 PET100 RAB7A RGCC SPAG9 TADA1 ZBED8 ZCCHC17

Column: 41598_2023_30892_MOESM3_ESM.xlsx-GSE48350-Unnamed_671
Caption: infection (Fig. 1a and Supplementary 1). Pathway Analysis of upregulated genes showed AGE-RAGE and p5**3**  Supplementary Information 3
Genes (17): CAPZB DCAF6 DDX51 GNL3L IARS1 LRRC40 MACROH2A1 MDH1 NIPBL PRKRA SLC20A1 SPAG7 SUPT4H1 TARDBP WBP11 XPO6 ZFYVE1

Column: 41598_2023_30892_MOESM3_ESM.xlsx-GSE48350-Unnamed_672
Caption: infection (Fig. 1a and Supplementary 1). Pathway Analysis of upregulated genes showed AGE-RAGE and p5**3**  Supplementary Information 3
Genes (18): ATP5ME EIF4G3 GPCPD1 HASPIN HMG20A KRR1 MPI MRPL40 MYC NBR1 NSUN6 ODAD3 PPP2R5C PSMD8 SLC33A1 STAT1 STK25 UQCR11
